Gene lists read by software from the paper's tables and supplementary files (Rummagene). Names were converted to human gene symbols, whatever the organism studied; row order is not kept.

Genes (5): CRP DBP HSD11B1 INS TG
Column: v1.xml-Table_1-Trait

Genes (15): APOB AR CETP CR1L CRP GCKR LCAT LDLR LEF1 LEPR LIPC LPL MTNR1B NR1H3 PANK1
Column: v1.xml-Table_2-Gene

Genes (20): ABCA1 APOB APOE B3GALT4 CETP CRP FTO GALNT2 GCKR HMGCR IL6R LCAT LDLR LEF1 LEPR LIPC LPL MC4R PCSK9 TRIB1
Column: v1.xml-Table_3-Gene

Paper: PMC2687077
